Gene lists read by software from the paper's tables and supplementary files (Rummagene). Names were converted to human gene symbols, whatever the organism studied; row order is not kept.

Genes (21): CD244, CD27, CD40, CD28, CD83, CD70, CA9, CCL23, CCL17, ANGPT2, CD4, CCL20, ADGRG1, ARG1, CCL4, CD40LG, CCL3, CD8A, CD5, ANGPT1, CCL19
Column: lupus-13-2-s001.pdf-2-ADA

Genes (20): GZMA, CXCL13, IFNB1, CXCL9, FGF2, GZMB, CX3CL1, CXCL11, DCN, CXCL5, CXCL1, HMOX1, EGF, HGF, CSF1, ICOSLG, GZMH, CXCL12, FASLG, CXCL10
Column: lupus-13-2-s001.pdf-2-CRTAM

Genes (17): CCL2, CXCL8, LAMP3, IL2, IL10, CCL7, CCL13, IL5, IL33, KLRD1, IL4, IL7, IL18, IL12RB1, CCL8, IL6, IL13
Column: lupus-13-2-s001.pdf-2-IFN-gamma

Genes (20): NCR1, PDCD1, VEGFA, TNF, TNFSF10, TNFRSF21, TEK, NOS3, VEGFC, MMP7, TNFSF12, TNFRSF12A, CD274, TNFRSF9, TNFSF14, PGF, PDCD1LG2, TNFRSF4, PTN, MMP12
Column: lupus-13-2-s001.pdf-2-MIC-A_B

Genes (13): TNFRSF9, CD4, VEGFA, CD274, TNFRSF4, CXCL13, CCL17, CD70, CD8A, FASLG, CCL20, CD5, NOS3
Column: lupus-13-2-s001.pdf-3-Increased_in_mothers

Genes (21): CXCL9, CXCL11, CRTAM, GZMH, CCL4, CD274, CD27, CCL17, PDCD1LG2, CXCL13, PTN, CCL3, TNFRSF9, ICOSLG, LAMP3, TNF, IL18, CX3CL1, CCL2, PDCD1, TNFRSF4
Column: lupus-13-2-s001.pdf-4-Increased_in_SLE_mothers

Paper: PMC13629874
